Gene lists read by software from the paper's tables and supplementary files (Rummagene). Names were converted to human gene symbols, whatever the organism studied; row order is not kept.

Genes (13): ACER2, BRD2, DISC1, GRM8, H1-2, H4C12, KAZN, PRDX1, PTGES3, RABGGTB, RPL37A, RPS3A, USP28
Column: supp_gr.236075.118_Supplemental_Table_S4.xls-Supplementary_table_bidirection-near_by_genes
Caption: Supplemental Material

Paper: PMC6360817
